Gene lists read by software from the paper's tables and supplementary files (Rummagene). Names were converted to human gene symbols, whatever the organism studied; row order is not kept.

Genes (11): AHR IDO1 FABP4 IFNG IL4 IL6 PPARG IL10 CD3E CYP1A2 RPL19
Column: nihpp-2024.05.06.592827v1.nxml-Table_2-Gene

Paper: PMC11100682
